Gene lists read by software from the paper's tables and supplementary files (Rummagene). Names were converted to human gene symbols, whatever the organism studied; row order is not kept.

Genes (9): ZNF845, ZNF8, LILRB1, TRIM28, LILRB2, NLRP9, ZNF544, SBK2, LILRA1
Column: Table_2.xlsx-Supplemenatry_Table_1-Unnamed_3
Caption: Supplementary Tables **S1**  Click here for additional data file

Genes (8): PSMF1, TMEM239, PTPRA, ADAM33, ATRN, RAD21L1, ANGPT4, TMC2
Column: Table_2.xlsx-Supplemenatry_Table_2-Unnamed_3
Caption: Supplementary Tables **S1**  Click here for additional data file

Genes (6): SIK1, DOP1B, DIP2A, ADARB1, VPS26C, CLIC6
Column: Table_2.xlsx-Supplementary_Table_3-Unnamed_3
Caption: Supplementary Tables **S1**  Click here for additional data file

Genes (6): GTF2A1L, USP34, FBXO11, PNPT1, XPO1, SPTBN1
Column: fgene-09-00420.nxml--Gene
Caption: Table **3**  Variants shared among the affected family members of the family that predominantly contributed to the LOD score at chromosome 2FBXO11GTF2A1LSPTBN1PNPT1USP34XPO1

Paper: PMC6189289
